Paper: PMC10569371
Source: Rummagene, which extracts columns of genes from supplementary tables. Genes are given as human symbols even where the study used another organism, and not in the table's order.

Column: jogh-13-04128.nxml--Gene
Caption: were excluded for different reasons, including family verification, and biochemical and enzyme activity tests (**Table 3**)  Combined screening of positive newborn data in high-risk infantsPAX8TSC1GJB2DUOX2SCN1AOTCFGFR1CYP21A2G6PDAR
Genes (10): AR, CYP21A2, DUOX2, FGFR1, G6PD, GJB2, OTC, PAX8, SCN1A, TSC1
